Paper: PMC6383105
Source: Rummagene, which extracts columns of genes from supplementary tables. Genes are given as human symbols even where the study used another organism, and not in the table's order.

Column: Table_1.docx-1-Gene
Caption: a total of 87 candidate genes known to be involved in DNA repair disorders (**Supplementary Table S2**)  List of the 87 gene used for targeted gene sequencing  Click here for additional data file
Genes (85): SLC45A2, KRAS, RPA1, FANCI, OCA2, FANCB, SPRED1, FANCL, FANCG, MLH1, POLH, SOS1, WRN, RTEL1, ERCC4, BRAF, USB1, RAD51C, ERCC8, ZMPSTE24, HRAS, RAF1, PTPN11, MITF, NF2, NLRP1, CTC1, SSRP1, SHOC2, WRAP53, PCNA, ERCC1, TYRP1, SPRY1, GTF2H3, GPR143, TYR, LZTR1, TSC1, LMNA, TINF2, FERMT1, PARN, FANCD2, XPA, RECQL4, MC1R, SOS2, ERCC5, SLX4, MAP2K2, BLM, RASA1, XPC, NRAS, ATM, ATR, FANCA, RRAS, ERCC3, NF1, ERCC2, PALB2, BRCA2, BRCA1, RAD23B, CBL, SDHB, RIT1, NOP10, DDB2, TSC2, BANF1, NBN, ACD, FANCC, FANCF, FANCE, DKC1, TERT, RASA2, ERCC6, NHP2, SDHD, MSH2
